Source: Rummagene, which extracts columns of genes from supplementary tables. Genes are given as human symbols even where the study used another organism, and not in the table's order.

Genes (6): CXCL8 ALPL RUNX2 IL1B GDF15 IL6
Column: cells-13-00147.nxml-Table_1-Gene_Symbol

Paper: PMC10814077
